Paper: PMC8206718
Gene lists read by software from the paper's tables and supplementary files (Rummagene). Names were converted to human gene symbols, whatever the organism studied; row order is not kept.

Column: FSB2-35-e21713-s007.xlsx-Sheet1-Unnamed_5
Genes (7): GNAQ HMGB1 S100A10 S100A9 SOD2 SRSF1 TMSB4X
